Paper: PMC3935516
Source: Rummagene, which extracts columns of genes from supplementary tables. Genes are given as human symbols even where the study used another organism, and not in the table's order.

Column: v1.xml-Table_1-Gene_symbol
Genes (19): PIK3C2B MAPK1 RAF1 CRK PGF MAPK14 FRS2 MAPK11 AKT1 ITGAV PIK3R5 MAP2K6 MAPK3 KRAS NRAS GRB2 PIK3C2A VEGFB PRKCE
